Paper: PMC12041197
Source: Rummagene, which extracts columns of genes from supplementary tables. Genes are given as human symbols even where the study used another organism, and not in the table's order.

Column: 42003_2025_8099_MOESM3_ESM.xlsx-MmcGM12-Leading_Gene
Genes (47): ADH1A ALB ALDOA CA2 CSN1S1 CSN2 DMD DSP FLG GLUD1 KRT1 KRT10 KRT14 KRT16 KRT17 KRT2 KRT31 KRT33A KRT33B KRT34 KRT35 KRT38 KRT39 KRT5 KRT6A KRT6B KRT78 KRT79 KRT84 KRT85 KRT86 KRT9 KRTAP1-3 KRTAP1-5 KRTAP11-1 KRTAP13-2 KRTAP19-5 KRTAP2-2 KRTAP20-2 KRTAP3-1 KRTAP3-3 KRTAP4-3 KRTAP4-4 KRTAP9-9 MYL1 PYGM VIM

Column: 42003_2025_8099_MOESM3_ESM.xlsx-MmcGM12-PG_Genes
Genes (44): ADH1A ALB ALDOA CA2 CSN1S1 CSN2 DMD DSP FLG GLUD1 KRT1 KRT10 KRT14 KRT16 KRT17 KRT2 KRT31 KRT33A KRT33B KRT34 KRT35 KRT38 KRT39 KRT5 KRT6A KRT6B KRT78 KRT79 KRT84 KRT85 KRT86 KRT9 KRTAP1-5 KRTAP11-1 KRTAP13-2 KRTAP19-5 KRTAP20-2 KRTAP3-1 KRTAP3-3 KRTAP4-3 KRTAP4-4 MYL1 PYGM VIM

Column: 42003_2025_8099_MOESM3_ESM.xlsx-MbovisPG45-Leading_Gene; 42003_2025_8099_MOESM3_ESM.xlsx-MbovisPG45-PG_Genes
Genes (37): ADH1A ALB ALDOA CA2 CSN1S1 DMD DNAJB6 DSP DST FLG KRT1 KRT10 KRT12 KRT14 KRT16 KRT17 KRT19 KRT2 KRT31 KRT33B KRT35 KRT36 KRT5 KRT6A KRT6B KRT74 KRT77 KRT78 KRT80 KRT84 KRT86 KRT9 KRTAP11-1 KRTAP6-1 MYH4 PYGM VIM
